Paper: PMC10585304
Gene lists read by software from the paper's tables and supplementary files (Rummagene). Names were converted to human gene symbols, whatever the organism studied; row order is not kept.

Column: mmc2.xlsx-Sheet1-DEGs_of_the_BA_NAC_group_compared_with_the_BA_group_of_mature_neutrophil
Caption: Multimedia component 2
Genes (711): ABHD5 ABTB1 ACAP2 ACSL1 ACTB ACTG1 ACTN1 ACTR2 ACTR3 ADAR ADGRE5 ADGRG3 ADIPOR1 AGTPBP1 AGTRAP AIF1 AKAP13 AKIRIN2 ALDOA ALOX5 ALOX5AP ALPL ANP32A ANXA1 ANXA11 ANXA3 AP5B1 APBB1IP APMAP AQP9 ARF1 ARF5 ARHGDIA ARHGDIB ARHGEF40 ARL6IP5 ARLN ARPC1B ARPC2 ARPC3 ARPC4 ARPC5 ARRB2 ASAH1 ATG16L2 ATG3 ATP2B1 ATP5F1E ATP5MC2 ATP5MF ATP5MG ATP5MJ ATP6V0B ATP6V0C ATP6V0D1 ATP6V0E1 ATP6V1B2 ATP6V1G1 B2M BASP1 BAZ1A BCL2A1 BCL3 BCL6 BEST1 BID BLOC1S1 BNIP3L BOD1L1 BRI3 BST1 BST2 BTG1 BTG2 BTNL8 C18orf32 C19orf38 C1orf162 C5AR1 CALM1 CALM2 CALM3 CAMK1D CAP1 CAPZA1 CAPZA2 CAPZB CARD16 CASP1 CASP4 CCL3L1 CCL4 CCL4L2 CCL5 CCNDBP1 CCNI CCNL1 CCPG1 CD302 CD37 CD44 CD46 CD53 CD55 CD63 CD74 CDA CDC42 CDC42EP3 CDC42SE1 CDKN2D CEACAM3 CEBPB CEBPD CELF2 CFD CFL1 CFLAR CFP CHCHD2 CHD1 CHMP2A CHMP5 CIRSR CKAP4 CKLF CLEC2B CLEC4E CLEC7A CLIC1 CMTM2 CMTM6 CNBP CNN2 CNPY3 COMMD6 CORO1A COTL1 COX4I1 COX5B COX6A1 COX6B1 COX7A2 COX8A CPD CPPED1 CREM CSF2RB CSF3R CSRNP1 CST3 CST7 CSTA CSTB CTBS CTSD CTSS CXCL1 CXCL16 CXCL8 CXCR1 CXCR2 CXCR4 CYBA CYRIB CYSTM1 CYTIP DAZAP2 DDIT3 DDIT4 DDX17 DDX3X DDX5 DDX60L DGAT2 DHRS7 DNAJA1 DNAJB1 DOCK8 DRAP1 DSC2 DUSP1 DUSP2 DYNLT1 DYSF EEF1A1 EEF1D EFHD2 EGR1 EIF1 EIF1B EIF2AK2 EIF4G2 ELF1 ELF2 ELOB EMP3 EPSTI1 ETF1 ETS2 EVI2B FAM177A1 FAU FBXL5 FCAR FCER1G FCGR2A FCGR3A FCGR3B FCGRT FCN1 FFAR2 FGD3 FGL2 FGR FKBP1A FKBP5 FKBP8 FLOT1 FLOT2 FMNL1 FNIP1 FOS FOSB FOSL2 FPR1 FPR2 FRMD4B FTH1 FTL FUS FYB1 G0S2 GABARAP GABARAPL1 GABARAPL2 GADD45B GAPDH GBP1 GBP2 GBP5 GCA GK GLIPR1 GLIPR2 GLRX GLUL GMFG GNAI2 GNB2 GNG10 GNG2 GNG5 GPR65 GPSM3 GRB2 GUK1 H2AC19 H2AC6 H2AZ1 H3-3A H3-3B HCAR2 HCAR3 HCK HCLS1 HERC5 HERPUD1 HIF1A HLA-A HLA-B HLA-C HLA-E HLA-F HMGB1 HMGB2 HMGN2 HNRNPA2B1 HNRNPC HNRNPK HNRNPU HSBP1 HSD17B11 HSH2D HSP90AA1 HSPA1A HSPA8 ICAM1 ICAM3 IDS IER2 IER3 IFI16 IFI30 IFI6 IFIT1 IFIT2 IFIT3 IFITM1 IFITM2 IFITM3 IFNGR1 IFNGR2 IFRD1 IGF2R IGSF6 IL17RA IL1B IL1R2 IL1RN IL2RG IQGAP1 IRAK3 IRF1 IRF2 IRF7 IRF9 IRS2 ISG15 ISG20 ITGAX ITGB2 ITM2B IVNS1ABP JAK1 JAML JMJD1C JPT1 JUNB JUND KCNJ15 KDM6B KLF2 KLF6 KMT2E LAMP2 LAMTOR4 LAMTOR5 LAPTM5 LBR LCP1 LCP2 LILRA2 LILRA5 LILRB2 LILRB3 LIMD2 LIMK2 LITAF LMNB1 LRG1 LRP10 LRRFIP1 LRRK2 LSP1 LST1 LTB LY6E LY96 LYN LYST LYZ MAP1LC3A MAP1LC3B MAP3K8 MARCKS MBNL1 MBOAT7 MBP MCEMP1 MCL1 MEGF9 MGAM MID1IP1 MIDN MIER1 MLF2 MME MMP25 MMP9 MNDA MOB1A MORF4L1 MSN MSRB1 MT-ATP6 MT-ATP8 MT-CO1 MT-CO2 MT-CO3 MT-CYB MT-ND1 MT-ND2 MT-ND3 MT-ND4 MT-ND4L MT2A MTHFS MTPN MX1 MX2 MXD1 MYADM MYH9 MYL12A MYL12B MYL6 MYO1F NABP1 NACA NADK NAMPT NAPA NCF1 NCF2 NCF4 NCOA4 NDEL1 NDUFA1 NDUFB6 NEDD8 NEDD9 NFE2L2 NFKBIA NFKBIZ NIBAN1 NINJ1 NMI NOP10 NPC2 NQO2 NR4A2 NRBF2 NRDC NUMB OASL OAZ1 OSBPL8 OSER1 OSM OST4 OSTF1 PABPC1 PADI4 PAIP2 PAK1 PAK2 PARP14 PARP9 PCBP1 PCBP2 PDE4B PDLIM7 PECAM1 PELI1 PET100 PFDN5 PFN1 PGD PGK1 PGS1 PHACTR1 PHF11 PHF20L1 PILRA PIP4P2 PJA2 PKN2 PLAUR PLBD1 PLEK PLP2 PLSCR1 PNRC1 POLR2J POMP PPIB PPP1CA PPP1R15A PPP1R18 PPP4C PPP4R2 PRDX5 PREX1 PRKAR1A PRKDC PROK2 PRR13 PSAP PSENEN PSMA7 PSMB10 PSMB3 PSMB8 PSMB9 PSME1 PSME2 PTEN PTGS2 PTMA PTPN6 PTPRC PTPRE PYCARD PYGL QPCT R3HDM4 RAB11FIP1 RAB24 RAB2A RAB31 RAB5C RAB5IF RAB7A RABAC1 RAC1 RAC2 RALB RALBP1 RAP1A RBCK1 RBM23 RBM39 RBP7 RBPJ RCSD1 REL RESF1 RGL4 RGS18 RGS19 RGS2 RHOA RHOG RILPL2 RIPOR2 RNASEK RNASET2 RNF13 RNF130 RNF144B RNF149 RNF213 RNF24 ROCK1 RSAD2 RTF2 RTN3 RTN4 S100A11 S100A12 S100A4 S100A6 S100A8 S100A9 S100P SAMSN1 SAP18 SARAF SAT1 SCAF11 SDCBP SEC14L1 SEC61B SEC62 SELENOK SELL SELPLG SEPTIN7 SERF2 SERP1 SERPINA1 SERPINB1 SERPING1 SF3B6 SFT2D1 SH3BGRL3 SH3BP5 SH3GLB1 SH3KBP1 SHISA5 SHOC2 SIRPB1 SKAP2 SKP1 SLA SLC11A1 SLC25A37 SLC2A3 SMAP2 SMCHD1 SNX10 SNX3 SNX6 SOD2 SON SORL1 SP100 SP110 SPAG9 SPI1 SQOR SQSTM1 SRA1 SRGN SRP14 SRPK1 SRSF5 SSH2 STAT1 STAT3 STK17A STK17B STK4 STX11 STX3 STXBP2 SUB1 SUMO2 SUPT4H1 SYAP1 TAGAP TAGLN2 TALDO1 TAP1 TAPBP TAX1BP1 TGFB1 THEMIS2 TIMP1 TKT TLN1 TLR4 TMA7 TMBIM4 TMBIM6 TMCC3 TMEM154 TMEM50A TMEM59 TMEM71 TMSB10 TMSB4X TMX4 TNFAIP2 TNFAIP3 TNFAIP6 TNFRSF10C TNFRSF1B TNFSF10 TNFSF13B TPI1 TPM3 TPM4 TPT1 TRAPPC1 TRAPPC5 TREM1 TRIB1 TRIM22 TSC22D3 TSEN34 TSPO TSTD1 TUBA1A TUBA4A TUT7 TXN TXNIP TYMP TYROBP UBA52 UBB UBC UBE2B UBE2D1 UBE2D2 UBE2D3 UBE2L6 UBL5 UQCR11 UQCRB USP10 USP15 USP3 VAMP2 VAPA VASP VIM VMP1 VNN2 VPS28 VPS37B VSIR WAS WDR1 WIPF1 WSB1 XAF1 XPO6 YME1L1 YPEL3 YPEL5 YWHAB YWHAZ ZC3HAV1 ZFP36 ZFP36L1 ZFP36L2 ZNF267 ZYX

Column: mmc2.xlsx-Sheet2-DEGs_of_the_BA_NAC_group_compared_with_the_BA_group_of_immature_neutrophil
Caption: Multimedia component 2
Genes (882): ABHD5 ABRACL ABTB1 ACAP2 ACP6 ACSL1 ACTB ACTG1 ACTN1 ACTN4 ACTR2 ACTR3 ADD3 ADGRE5 ADISSP ADSS2 AGTPBP1 AGTRAP AIF1 ALDOA ALKBH7 ALOX5 ALOX5AP ANAPC11 ANAPC16 ANP32A ANP32B ANXA1 ANXA11 ANXA3 ANXA5 AP1S2 AP2M1 AP2S1 AP3S1 APBB1IP APMAP ARF1 ARF5 ARG1 ARGLU1 ARHGAP30 ARHGDIA ARHGDIB ARL6IP4 ARL6IP5 ARLN ARPC1B ARPC2 ARPC3 ARPC4 ARPC5 ARRB2 ASAH1 ATF4 ATOX1 ATP5F1C ATP5F1E ATP5IF1 ATP5MC2 ATP5MC3 ATP5ME ATP5MF ATP5MG ATP5MJ ATP5MK ATP5PB ATP5PD ATP5PF ATP5PO ATP6V0B ATP6V0C ATP6V0D1 ATP6V0E1 ATP6V1G1 AURKAIP1 AZIN1 B2M B4GALT5 BACC1 BASP1 BAX BAZ1A BBLN BCL2A1 BID BLOC1S1 BNIP3L BPI BPTF BRD2 BRI3 BRK1 BST1 BST2 BTF3 BTG1 BTG2 BZW1 C18orf32 C19orf38 C19orf53 C1orf162 C5AR1 CALM1 CALM2 CALM3 CAMP CAP1 CAPG CAPZA1 CAPZA2 CAPZB CARD16 CAST CAT CBX3 CCDC85B CCDC88B CCL3 CCL4 CCL4L2 CCL5 CCND3 CCNI CCNL1 CCPG1 CD164 CD177 CD24 CD302 CD37 CD44 CD48 CD52 CD53 CD55 CD63 CD74 CDA CDC37 CDC42 CDC42SE1 CDKN2D CEACAM1 CEACAM8 CEBPB CEBPD CEBPE CELF2 CFL1 CFLAR CFP CHCHD2 CHD1 CHI3L1 CHMP2A CHMP5 CHURC1 CIRBP CKAP4 CKLF CLC CLEC12A CLEC4D CLEC4E CLIC1 CLINT1 CMTM2 CMTM6 CNBP CNN2 CNPY3 COMMD6 COPE COPS9 CORO1A COTL1 COX17 COX4I1 COX5A COX5B COX6A1 COX6B1 COX6C COX7A2 COX7A2L COX7B COX7C COX8A COXFA4 CPNE3 CRIP1 CRISP3 CSF3R CSNK2B CST3 CST7 CSTA CSTB CTSC CTSD CTSS CUTA CXCL8 CXCR4 CYBA CYBB CYP4F3 CYRIB CYSTM1 DAD1 DAZAP2 DBI DDT DDX17 DDX21 DDX24 DDX3X DDX5 DEFA3 DEK DHRS7 DNAJA1 DNAJB1 DOCK8 DRAP1 DRC1 DUSP1 DUSP2 DYNLL1 DYNLRB1 ECH1 EDF1 EEF1A1 EEF1B2 EEF1D EEF1G EEF2 EID1 EIF1 EIF1B EIF3F EIF3H EIF3K EIF4A1 EIF4G2 EIF5A ELF1 ELOB ELOC EMB EML4 EMP3 ENO1 ENY2 ERP29 ETHE1 EVI2B EZR FAM177A1 FAU FBXL5 FBXO9 FCAR FCER1G FCGRT FCN1 FERMT3 FGR FKBP1A FKBP8 FLNA FLOT1 FOLR3 FOS FOSB FOXP1 FPR1 FPR2 FTH1 FTL FUS FXYD5 FYB1 G0S2 G6PD GABARAP GABARAPL2 GAPDH GCA GDI2 GLIPR2 GLRX GLUL GMFG GNAI2 GNAI3 GNB2 GNG10 GNG2 GNG5 GPI GPSM3 GPX4 GRB2 GRINA GRK2 GRK6 GRN GSN GSTK1 GSTO1 GSTP1 GUK1 GYG1 GYPC H1-0 H1-4 H2AZ1 H2AZ2 H3-3A H3-3B H4C3 HACD4 HADHA HCLS1 HCST HERPUD1 HIF1A HIGD2A HINT1 HK3 HLA-A HLA-B HLA-C HLA-DPA1 HLA-DRA HLA-DRB1 HLA-E HM13 HMGB1 HMGB2 HMGN1 HMGN2 HNRNPA1 HNRNPA2B1 HNRNPA3 HNRNPC HNRNPDL HNRNPK HNRNPM HNRNPU HP HP1BP3 HRH2 HSBP1 HSD17B11 HSP90AA1 HSP90AB1 HSP90B1 HSPA1A HSPA1B HSPA8 ICAM3 IER2 IER3 IFI16 IFI30 IFITM1 IFITM2 IFITM3 IFRD1 IGSF6 IKZF1 IL17RA IL1R2 IL2RG IL32 IPCEF1 IQGAP1 IRAK3 IRF1 ISCU ISG20 ITGAM ITGB2 ITM2B IVNS1ABP JAK1 JPT1 JTB JUN JUNB JUND KDM6B KHDRBS1 KLF6 KRTCAP2 LAMTOR1 LAMTOR2 LAMTOR4 LAMTOR5 LAPTM5 LBR LCN2 LCP1 LCP2 LDHA LEPROTL1 LGALS1 LGALS3 LILRA5 LILRB2 LIMD2 LITAF LRPAP1 LRRFIP1 LSM6 LSM7 LSP1 LST1 LTA4H LTB LTF LYN LYST LYZ MACROH2A1 MAP1LC3A MAP1LC3B MAP2K3 MAPRE1 MARCKS MAX MBNL1 MCEMP1 MCL1 MEGF9 MICOS10 MID1IP1 MIDN MIEN1 MIER1 MIF MLF2 MMADHC MMP24OS MMP25 MMP8 MMP9 MNDA MORF4L1 MPC2 MPHOSPH8 MRPL51 MRPL52 MS4A6A MSL3 MSN MSRA MSRB1 MT-ATP6 MT-ATP8 MT-CO1 MT-CO2 MT-CO3 MT-CYB MT-ND1 MT-ND2 MT-ND3 MT-ND4 MT-ND4L MT-ND5 MT2A MTDH MTPN MTX1 MXD1 MYADM MYH9 MYL12A MYL12B MYL6 MYO1F NACA NAMPT NAP1L1 NCF1 NCF2 NCF4 NDUFA1 NDUFA11 NDUFA13 NDUFA2 NDUFA3 NDUFA7 NDUFB1 NDUFB10 NDUFB11 NDUFB2 NDUFB3 NDUFB4 NDUFB7 NDUFB8 NDUFB9 NDUFC1 NDUFC2 NDUFS5 NDUFS7 NEDD8 NFKBIA NFKBIZ NHERF1 NINJ1 NKG7 NLRC5 NME2 NOP10 NPC2 NPM1 NR3C1 NR4A2 NRBF2 NSA2 NSUN5 NUP214 OAZ1 OLFM4 OLR1 ORM1 OSBPL8 OST4 OSTF1 PABPC1 PADI4 PAG1 PAK1 PAK2 PARK7 PCBP1 PCBP2 PCMT1 PDE4B PET100 PFDN5 PFN1 PGAM1 PGD PGK1 PGLS PGLYRP1 PIP4P2 PJA2 PKM PKN2 PLAC8 PLAUR PLBD1 PLEK PLP2 PLSCR1 PNPLA2 PNRC1 POLD4 POLR2J POLR2L POMP PPDPF PPIA PPIB PPIG PPP1CA PPP1CB PPP1R12A PPP1R15A PPP1R18 PPP4C PPP4R2 PRAM1 PRDX3 PRDX5 PRDX6 PRKAR1A PRMT9 PROK2 PRR13 PRRC2C PSAP PSMA2 PSMA6 PSMA7 PSMB1 PSMB10 PSMB3 PSMB6 PSMB8 PSMB9 PSMD9 PSME1 PSME2 PSTPIP2 PTDSS1 PTGES3 PTGS2 PTMA PTP4A2 PTPN6 PTPRC PTPRE PYCARD PYGL QPCT RAB10 RAB11FIP1 RAB1B RAB27A RAB2A RAB31 RAB32 RAB5IF RAB7A RABAC1 RAC1 RAC2 RACK1 RAE1 RAN RAP1A RAP1B RASGRP2 RASSF5 RBIS RBM17 RBM39 RBM8A RBP7 RBPJ RBX1 RCSD1 REEP5 REL RETN RFLNB RGCC RGL4 RGS19 RGS2 RHOA RHOG RILPL2 RIOK3 RIPOR2 RNASEH2C RNASEK RNASET2 RNF130 RNF145 RNF149 RNF181 RNF213 RNF44 ROCK1 ROMO1 RSBN1 RSRP1 RTF2 RTN3 RTN4 RWDD1 S100A10 S100A11 S100A12 S100A4 S100A6 S100A8 S100A9 S100P SAMSN1 SAP18 SARAF SAT1 SCAND1 SCNM1 SDCBP SDHD SEC11A SEC61B SEC61G SEC62 SELENOH SELENOK SELENOW SELL SEM1 SEPTIN7 SERBP1 SERF2 SERP1 SERPINA1 SERPINB1 SERPINB10 SF1 SF3B1 SF3B2 SF3B6 SFT2D1 SH3BGRL SH3BGRL3 SH3KBP1 SHOC2 SIRPB1 SKAP2 SKP1 SLA SLC25A3 SLC25A37 SLC25A5 SLC25A6 SLC2A3 SLC38A2 SLC75A1 SMAP2 SMCHD1 SMDT1 SMIM26 SNRPB SNRPB2 SNRPD2 SNRPF SNRPG SNU13 SNX10 SNX3 SOD2 SON SORL1 SPCS1 SPI1 SPINT2 SQOR SQSTM1 SREK1IP1 SRGN SRP14 SRRM2 SRSF3 SRSF5 SRSF9 SSR2 SSR4 ST13 STAT3 STK17A STK17B STK38 STK4 STMP1 STOM STX11 STXBP2 SUB1 SULT1A1 SUMO1 SUMO2 SUSD3 SVIL SVIP SYF2 SYNE1 SYNE2 TAGAP TAGLN2 TALDO1 TAOK3 TAX1BP1 TBCA TCEA1 TCF25 TCIRG1 TCN1 TESC TFF3 TGFB1 TKT TLN1 TM9SF2 TMA7 TMBIM4 TMBIM6 TMEM123 TMEM154 TMEM160 TMEM167A TMEM219 TMEM258 TMEM50A TMEM59 TMEM91 TMOD3 TMSB10 TMSB4X TNFAIP3 TNFAIP6 TNFAIP8 TNFRSF10C TOMM6 TOMM7 TPI1 TPM3 TPT1 TRA2B TRAPPC1 TRAPPC5 TRIB1 TRIR TRMT112 TSC22D3 TSPO TSTD1 TUBA1A TUBA4A TUBB TWF2 TXN TXNDC17 TXNIP TYMP TYROBP UBA52 UBB UBC UBE2B UBE2D1 UBE2D2 UBE2D3 UBE2F UBE2I UBE2L3 UBE2V1 UBL5 UBR4 UBXN4 UGCG UGP2 UQCR10 UQCR11 UQCRB UQCRFS1 UQCRH UQCRQ UXT VAMP2 VAMP8 VAPA VASP VIM VPS28 VSIR WAS WASF2 WDR1 WDR83OS WIPF1 WNK1 WSB1 XRCC5 YBX1 YME1L1 YPEL3 YPEL5 YTHDC1 YWHAB YWHAZ ZBED11 ZFAND5 ZFP36 ZFP36L1 ZFP36L2 ZNF106 ZNHIT1 ZYX

Column: mmc2.xlsx-Sheet3-DEGs_of_the_BA_NAC_group_compared_with_the_Cont_group_of_mature_neutrophil
Caption: Multimedia component 2
Genes (788): ABHD5 ABTB1 ACAP2 ACSL1 ACTB ACTG1 ACTN1 ACTN4 ACTR2 ACTR3 ADAR ADGRE5 ADGRG3 ADIPOR1 AGTPBP1 AGTRAP AIF1 AKIRIN2 ALDOA ALOX5 ALOX5AP ALPL ANP32A ANXA1 ANXA11 ANXA3 ANXA5 AOAH AP5B1 APBB1IP APMAP AQP9 ARF1 ARF5 ARG1 ARGLU1 ARHGDIB ARHGEF40 ARL6IP5 ARLN ARPC1B ARPC2 ARPC3 ARPC4 ARPC5 ARRB2 ASAH1 ATG16L2 ATG3 ATP2B1 ATP5F1E ATP5MC2 ATP5MF ATP5MG ATP5MJ ATP5MK ATP6V0B ATP6V0C ATP6V0D1 ATP6V0E1 ATP6V1B2 ATP6V1G1 B2M BASP1 BAZ1A BBLN BCL2A1 BCL3 BCL6 BEST1 BID BIN2 BLOC1S1 BNIP3L BOD1L1 BRI3 BST1 BST2 BTF3 BTG1 BTG2 BTNL8 C18orf32 C19orf38 C1orf162 C5AR1 CALM1 CALM2 CAMK1D CAP1 CAPG CAPZA1 CAPZA2 CAPZB CARD16 CASC3 CASP1 CASP4 CAST CCL3L1 CCL4 CCL4L2 CCL5 CCNDBP1 CCNI CCNL1 CCPG1 CD177 CD302 CD37 CD44 CD46 CD52 CD53 CD55 CD58 CD63 CD74 CDA CDC42 CDC42EP3 CDC42SE1 CDKN2D CEBPB CEBPD CELF2 CFD CFL1 CFLAR CFP CHCHD2 CHD1 CHIC2 CHMP2A CHMP5 CHURC1 CIRBP CIRSR CKAP4 CKLF CLEC12A CLEC2B CLEC4D CLEC4E CLEC7A CLIC1 CMTM2 CMTM6 CNBP CNN2 CNPY3 COMMD6 CORO1A COTL1 COX4I1 COX5B COX6A1 COX6B1 COX7A2 COX7B COX7C COX8A COXFA4 CPD CPPED1 CREM CRIP1 CSF3R CSNK1A1 CSNK2B CSRNP1 CST3 CST7 CSTA CSTB CTBS CTSD CTSS CWC25 CXCL1 CXCL16 CXCL8 CXCR1 CXCR2 CXCR4 CYB5R4 CYBA CYRIB CYSTM1 CYTIP DAZAP2 DDIT3 DDIT4 DDX17 DDX21 DDX3X DDX5 DDX60L DGAT2 DHRS7 DMXL2 DNAJA1 DNAJB1 DOCK8 DRAP1 DSC2 DUSP1 DUSP2 DYNC1LI1 DYNLT1 DYSF EEF1A1 EEF1D EFHD2 EGR1 EIF1 EIF2AK2 EIF4G2 ELF1 ELF2 ELOB ELOC EMP3 ENO1 ENY2 EPSTI1 ETF1 ETS2 EVI2B FAU FBXL5 FCAR FCER1G FCGR1A FCGR2A FCGR3A FCGR3B FCGRT FCN1 FFAR2 FGD3 FGL2 FGR FKBP1A FKBP5 FKBP8 FLOT1 FLOT2 FMNL1 FNIP1 FOS FOSB FOSL2 FPR1 FPR2 FRMD4B FTH1 FTL FUS FXYD5 FYB1 G0S2 G6PD GABARAP GABARAPL1 GABARAPL2 GADD45B GAPDH GBP1 GBP2 GBP5 GCA GIMAP4 GK GLIPR1 GLIPR2 GLRX GLUL GMFG GNAI2 GNB2 GNG10 GNG2 GNG5 GPBP1 GPCPD1 GPR65 GPSM3 GRB2 GSN GUK1 GYG1 H2AC19 H2AC6 H2AZ1 H3-3A H3-3B HACD4 HCAR2 HCAR3 HCK HCLS1 HCST HIF1A HLA-A HLA-B HLA-C HLA-DRA HLA-DRB1 HLA-E HLA-F HMGB1 HMGB2 HMGN2 HNRNPA1 HNRNPA2B1 HNRNPA3 HNRNPC HNRNPK HNRNPU HRH2 HSBP1 HSD17B11 HSP90AA1 HSP90AB1 HSPA1A HSPA6 HSPA8 ICAM1 ICAM3 IDS IER2 IER3 IFI16 IFI30 IFI35 IFI6 IFIT2 IFIT3 IFITM1 IFITM2 IFITM3 IFNGR1 IFNGR2 IFRD1 IGF2R IGSF6 IL17RA IL18R1 IL1B IL1R2 IL1RN IL2RG IQGAP1 IRAK3 IRF1 IRF2 IRF7 IRF9 IRS2 ISCU ISG15 ISG20 ITGAX ITGB2 ITM2B ITPRIP IVNS1ABP JAK1 JAML JMJD1C JPT1 JUNB JUND KCNJ15 KDM6B KLF2 KLF6 KRT23 LAMP2 LAMTOR4 LAMTOR5 LAPTM5 LBR LCP1 LCP2 LEPROTL1 LGALS1 LILRA2 LILRA5 LILRB2 LILRB3 LIMD2 LIMK2 LITAF LMNB1 LPCAT2 LRG1 LRP10 LRRFIP1 LRRK2 LSP1 LST1 LTB LY6E LY96 LYN LYST LYZ MACROH2A1 MAP1LC3A MAP1LC3B MAP3K8 MARCKS MBNL1 MBOAT7 MBP MCEMP1 MCL1 MEGF9 MIDN MIER1 MLF2 MMADHC MME MMP25 MMP9 MNDA MOB1A MORF4L1 MS4A6A MSN MSRB1 MT-ATP6 MT-ATP8 MT-CO1 MT-CO2 MT-CO3 MT-CYB MT-ND1 MT-ND2 MT-ND3 MT-ND4 MT-ND4L MT-ND5 MT-ND6 MT2A MTHFS MTPN MX1 MX2 MXD1 MYADM MYH9 MYL12A MYL12B MYL6 MYO1F NABP1 NACA NADK NAGK NAMPT NAPA NBN NCF1 NCF2 NCF4 NCOA4 NDUFA1 NDUFA13 NDUFB6 NEDD8 NEDD9 NFE2L2 NFKBIA NFKBIZ NIBAN1 NINJ1 NKG7 NMI NOP10 NPC2 NQO2 NRBF2 NRDC OAZ1 ORM1 OSBPL8 OSER1 OSM OST4 OSTF1 PABPC1 PADI4 PAIP2 PAK1 PAK2 PCBP1 PCBP2 PDCD10 PDE4B PDLIM7 PECAM1 PELI1 PET100 PFDN5 PFN1 PGD PGK1 PGLS PGS1 PHACTR1 PHF20 PHF20L1 PILRA PIP4P2 PJA2 PKN2 PLAUR PLBD1 PLEK PLP2 PLSCR1 PNRC1 POLD4 POLR2L POMP PPIA PPIB PPP1CA PPP1R10 PPP1R15A PPP1R18 PPP4C PPP4R2 PRDX5 PREX1 PRKAR1A PRKDC PROK2 PRR13 PRRC2C PSAP PSMA6 PSMA7 PSMB10 PSMB3 PSMB8 PSMB9 PSME1 PSME2 PSTPIP2 PTEN PTGS2 PTMA PTPN6 PTPRC PTPRE PYCARD PYGL QPCT R3HDM4 RAB11FIP1 RAB27A RAB2A RAB31 RAB5C RAB5IF RAB7A RAB8B RABAC1 RAC1 RAC2 RACK1 RALB RALBP1 RAP1A RBM23 RBM39 RBP7 RBPJ RCSD1 REEP5 REL RESF1 RGL4 RGS18 RGS19 RGS2 RHOA RHOG RILPL2 RIPOR2 RNASEK RNASET2 RNF13 RNF130 RNF144B RNF149 RNF213 RNF24 ROCK1 ROMO1 RSBN1 RSRP1 RTF2 RTN3 RTN4 S100A11 S100A12 S100A4 S100A6 S100A8 S100A9 S100P SAMD9L SAMHD1 SAMSN1 SAP18 SARAF SAT1 SCAF11 SDCBP SEC11A SEC14L1 SEC61B SEC62 SELENOK SELL SELPLG SEPTIN7 SERF2 SERP1 SERPINA1 SERPINB1 SF3B1 SF3B5 SF3B6 SFT2D1 SH3BGRL SH3BGRL3 SH3BP5 SH3GLB1 SH3KBP1 SHKBP1 SHOC2 SIRPB1 SKAP2 SKP1 SLA SLC11A1 SLC25A3 SLC25A37 SLC2A3 SMAP2 SMCHD1 SNX10 SNX3 SOD2 SON SORL1 SP110 SPAG9 SPI1 SQOR SQSTM1 SRA1 SRGN SRP14 SRPK1 SRRM1 SRSF5 SSH2 STAT1 STAT3 STK17A STK17B STK4 STX11 STX3 STXBP2 SUB1 SULT1A1 SUMO1 SUMO2 SYAP1 TAF7 TAGAP TAGLN2 TALDO1 TAP1 TAPBP TAX1BP1 TBXAS1 TGFB1 THEMIS2 THRAP3 TIMP1 TKT TLN1 TLR4 TMA7 TMBIM4 TMBIM6 TMCC3 TMEM120A TMEM123 TMEM154 TMEM50A TMEM59 TMOD3 TMSB10 TMSB4X TMX4 TNFAIP2 TNFAIP3 TNFAIP6 TNFRSF10C TNFRSF1B TNFSF10 TNFSF13B TOMM7 TPI1 TPM3 TPM4 TPT1 TRAPPC1 TRAPPC5 TREM1 TRIB1 TRIM22 TRMT112 TSC22D3 TSEN34 TSPO TUBA1A TUBA4A TUT7 TXN TXNIP TYMP TYROBP UBA52 UBB UBC UBE2B UBE2D1 UBE2D2 UBE2D3 UBE2L6 UBL5 UBXN4 UQCR11 UQCRB USP10 USP15 USP3 VAMP2 VAMP3 VAPA VASP VIM VMP1 VNN2 VPS28 VPS37B VSIR WAS WDR1 WDR83OS WIPF1 WSB1 XAF1 XPO6 YME1L1 YPEL3 YPEL5 YWHAB YWHAZ ZBTB16 ZC3HAV1 ZEB2 ZFP36 ZFP36L1 ZFP36L2 ZNF267 ZYX

Column: mmc2.xlsx-Sheet4-DEGs_of_the_BA_NAC_group_compared_with_the_Cont_group_of_immature_neutrophil
Caption: Multimedia component 2
Genes (888): ABCA13 ABHD5 ABTB1 ACAP2 ACTB ACTG1 ACTN1 ACTN4 ACTR2 ACTR3 ADGRE5 ADISSP ADSS2 AGTPBP1 AGTRAP AIF1 ALDOA ALG13 ALOX5 ALOX5AP ANAPC11 ANAPC16 ANP32A ANP32B ANXA1 ANXA11 ANXA3 ANXA5 AP2S1 AP3S1 APBB1IP APMAP AREG ARF1 ARF5 ARG1 ARHGAP9 ARHGDIA ARHGDIB ARID4B ARL6IP1 ARL6IP4 ARL6IP5 ARLN ARPC1B ARPC2 ARPC3 ARPC4 ARPC5 ARRB2 ASAH1 ATOX1 ATP1B3 ATP5F1E ATP5IF1 ATP5MC2 ATP5MC3 ATP5ME ATP5MF ATP5MG ATP5MJ ATP5MK ATP5PD ATP5PF ATP5PO ATP6V0B ATP6V0C ATP6V0D1 ATP6V0E1 ATP6V1G1 AZU1 B2M BASP1 BAZ1A BBLN BCL2A1 BDP1 BLOC1S1 BNIP3L BPI BRD2 BRI3 BRK1 BSG BST2 BTF3 BTG1 BTG2 BZW1 C12orf57 C19orf38 C1orf162 C5AR1 C9orf78 CALCOCO2 CALM1 CALM2 CALM3 CAMP CANX CAP1 CAPG CAPZA2 CAPZB CARD16 CAST CBX3 CCDC57 CCDC85B CCDC88B CCL4 CCL5 CCND3 CCNI CCNL1 CCPG1 CD164 CD177 CD24 CD302 CD37 CD47 CD48 CD52 CD53 CD55 CD59 CD63 CD69 CD7 CD74 CD99 CDA CDC42 CDC42SE1 CDKN2D CEACAM8 CEBPD CEBPE CELF2 CFL1 CFLAR CFP CHCHD2 CHCHD5 CHD1 CHD2 CHI3L1 CHIT1 CHMP2A CHURC1 CIAO2B CIB1 CIRBP CITED2 CKAP4 CKLF CLC CLEC12A CLEC2B CLEC4D CLEC4E CLIC1 CLINT1 CMC1 CMTM2 CMTM6 CNBP CNN2 CNPY3 COMMD6 COMMD7 COPE COPS9 CORO1A COTL1 COX17 COX4I1 COX5A COX5B COX6A1 COX6B1 COX6C COX7A2 COX7A2L COX7B COX7C COX8A COXFA4 CPNE3 CREM CRIP1 CRISP3 CSF3R CSNK2B CST3 CST7 CSTA CSTB CTSD CTSS CTSW CUTA CXCL8 CXCR4 CYBA CYBB CYFIP2 CYP4F3 CYRIB CYSTM1 DAZAP2 DBI DDIT4 DDT DDX17 DDX24 DDX3X DDX5 DEFA3 DEFA4 DEK DHRS7 DNAJA1 DNAJB1 DNAJC15 DUSP1 DUT DYNLL1 EDF1 EEF1A1 EEF1B2 EEF1D EEF1G EEF2 EIF1 EIF1B EIF2AK2 EIF2S2 EIF3A EIF3E EIF3F EIF3H EIF3K EIF4A1 EIF4B EIF4G2 EIF5 EIF5A ELF1 ELOB ELOC EMB EML4 EMP3 ENO1 ENSA ENY2 ERH ERLEC1 ETF1 ETHE1 EVI2B EVL EZR FAM177A1 FAU FBXL5 FBXO9 FCAR FCER1G FCGRT FCN1 FERMT3 FGR FKBP1A FKBP8 FLNA FOLR3 FOS FOSB FPR1 FPR2 FTH1 FTL FXYD5 FYB1 G0S2 GABARAP GABARAPL2 GAPDH GCA GDI2 GLIPR1 GLIPR2 GLRX GLUL GMFG GNAI2 GNB2 GNG10 GNG2 GNG5 GPBP1 GPI GPR65 GPSM3 GPX4 GRB2 GRK2 GRK6 GRN GSN GSTK1 GSTP1 GTF3A GUK1 GYG1 GYPC GZMA GZMK H1-4 H2AZ1 H2AZ2 H3-3A H3-3B H4C3 HACD4 HCLS1 HCST HERPUD1 HIF1A HIGD2A HINT1 HLA-A HLA-B HLA-C HLA-DPA1 HLA-DPB1 HLA-DRA HLA-DRB1 HLA-E HMGB1 HMGB2 HMGN1 HMGN2 HNRNPA1 HNRNPA2B1 HNRNPA3 HNRNPC HNRNPDL HNRNPK HNRNPU HP HP1BP3 HSBP1 HSD17B11 HSP90AA1 HSP90AB1 HSP90B1 HSPA1A HSPA5 HSPA8 HSPE1 ICAM3 ID2 IER2 IER3 IFI16 IFI30 IFITM1 IFITM2 IFITM3 IFRD1 IGSF6 IKZF1 IL1R2 IL2RG IL32 IQGAP1 IRAK3 IRF1 IRF2BP2 ISG20 ITGAM ITGB2 ITM2B IVNS1ABP JAK1 JPT1 JUN JUNB JUND KDM6B KIF2A KIF5B KLF6 KLRD1 KMT2E KPNB1 KRTCAP2 KTN1 LAMTOR1 LAMTOR4 LAMTOR5 LAPTM5 LBH LBR LCN2 LCP1 LCP2 LDHA LEPROTL1 LGALS1 LGALS3 LILRA2 LILRA5 LIMD2 LITAF LNPEP LRRFIP1 LRRFIP2 LSM6 LSM7 LSM8 LSP1 LST1 LTA4H LTF LYN LYPLA1 LYST LYZ MACF1 MACROH2A1 MAP1LC3A MAP1LC3B MAP3K2 MAP3K8 MAPRE1 MBNL1 MBP MCEMP1 MCL1 MEGF9 METTL9 MICOS10 MIER1 MIF MIS18BP1 MLF2 MMADHC MMP24OS MMP25 MMP8 MMP9 MNDA MOB1A MORF4L1 MPHOSPH8 MRPL52 MRPL54 MS4A3 MSL3 MSN MSRA MSRB1 MT-ATP6 MT-ATP8 MT-CO1 MT-CO2 MT-CO3 MT-CYB MT-ND1 MT-ND2 MT-ND3 MT-ND4 MT-ND4L MT-ND5 MT2A MTDH MTPN MTX1 MXD1 MYADM MYH9 MYL12A MYL12B MYL6 NAA38 NACA NAMPT NAP1L1 NAPA NCF1 NCF2 NCF4 NDUFA1 NDUFA11 NDUFA13 NDUFA2 NDUFA3 NDUFA6 NDUFA7 NDUFB1 NDUFB11 NDUFB2 NDUFB3 NDUFB4 NDUFB7 NDUFB8 NDUFB9 NDUFC1 NDUFC2 NDUFS5 NDUFS8 NEDD8 NFKBIA NFKBIZ NHERF1 NINJ1 NKG7 NOP10 NPM1 NR4A2 NRBP1 NSUN5 NUCB2 NUCLEOLIN NUP214 OAZ1 OLFM4 ORM1 OST4 OSTF1 P2RY13 PABPC1 PADI4 PAG1 PAIP2 PAK1 PAK2 PARK7 PAXX PCBP1 PCBP2 PCMT1 PCMTD1 PDCD10 PDCD6 PDE4B PDIA3 PET100 PFDN5 PFN1 PGD PGK1 PGLS PGLYRP1 PIK3AP1 PIK3R1 PIP4P2 PJA2 PKM PKN2 PLAAT4 PLAC8 PLAUR PLBD1 PLEK PLP2 PLSCR1 PNPLA2 PNRC1 POLD4 POLR2G POLR2L POMP PPDPF PPIA PPIB PPIG PPP1CA PPP1R10 PPP1R12A PPP1R15A PPP1R18 PPP1R2 PPP2R5A PPP4C PRAM1 PRDX5 PRKAR1A PRKDC PROK2 PRR13 PRRC2C PSAP PSMA5 PSMA7 PSMB3 PSMB6 PSMB8 PSMB9 PSME1 PSME2 PSTPIP2 PTGES3 PTGS2 PTMA PTP4A2 PTPN6 PTPRC PTPRCAP PTPRE PYCARD PYGL QPCT RAB10 RAB13 RAB27A RAB2A RAB31 RAB32 RAB5IF RAB8B RABAC1 RAC1 RAC2 RACK1 RAE1 RAN RANBP2 RAP1B RASA2 RASGRP2 RBIS RBM17 RBM25 RBM3 RBM39 RBM8A RBP7 RBX1 RCSD1 REEP5 RER1 RETN RFLNB RGCC RGL4 RGS19 RGS2 RHOA RHOG RILPL2 RIOK3 RIPOR2 RNASEH2C RNASEK RNASET2 RNF130 RNF145 RNF149 RNF181 RNF213 RNF7 ROCK1 ROMO1 RSBN1 RSL24D1 RSRP1 RTF2 RTN3 RWDD1 S100A10 S100A11 S100A12 S100A4 S100A6 S100A8 S100A9 S100P SAMSN1 SAP18 SARAF SAT1 SCAF11 SCAND1 SDCBP SEC61B SEC61G SEC62 SELENOH SELENOK SELL SEM1 SEPTIN7 SEPTIN9 SERBP1 SERF2 SERP1 SERPINA1 SERPINB1 SERPINB10 SERTAD1 SF1 SF3B1 SF3B2 SF3B6 SFT2D1 SH3BGRL SH3BGRL3 SH3KBP1 SHOC2 SIRPB1 SKAP2 SKP1 SLA SLC25A3 SLC25A37 SLC25A5 SLC25A6 SLC2A3 SLC38A2 SLC40A1 SLPI SMAP2 SMCHD1 SMDT1 SMIM26 SNRPB SNRPD2 SNRPD3 SNRPG SNX10 SNX3 SNX6 SOD2 SON SORL1 SP100 SPCS1 SPCS3 SPI1 SQSTM1 SREK1IP1 SRGN SRI SRP14 SRP9 SRRM1 SRSF2 SRSF3 SRSF5 SRSF9 SSH2 SSR4 SSU72 ST13 STAT3 STK10 STK17A STK17B STK38 STK4 STMN1 STMP1 STOM STRAP STXBP2 SUB1 SULT1A1 SUMO2 SUSD3 SVIL SYNE1 SYNE2 TAF7 TAGAP TAGLN2 TALDO1 TANK TAX1BP1 TBCA TCEA1 TCF25 TCN1 TESC TFF3 TGFB1 TIMM17B TKT TLN1 TM9SF2 TMA7 TMBIM4 TMBIM6 TMEM123 TMEM154 TMEM160 TMEM219 TMEM258 TMEM50A TMEM59 TMEM91 TMOD3 TMSB10 TMSB4X TNFAIP3 TNFAIP6 TNFAIP8 TOMM6 TOMM7 TPI1 TPM3 TPT1 TRA2A TRABD TRAPPC1 TRAPPC5 TRIB1 TRIR TRMT112 TSC22D3 TSPO TUBA1A TUBA1B TUBA4A TUBB4B TXN TXNIP TYMP TYROBP UBA52 UBB UBC UBE2B UBE2D1 UBE2D2 UBE2D3 UBE2I UBE2L3 UBL5 UBR4 UBXN4 UGCG UGP2 UQCR10 UQCR11 UQCRB UQCRH UQCRQ USP10 USP15 UXT VAMP2 VAMP8 VAPA VASP VIM VPS28 VPS29 VSIR VSTM1 WAS WASF2 WDR1 WDR83OS WIPF1 WSB1 XRCC5 YBX1 YME1L1 YPEL3 YPEL5 YTHDC1 YWHAB YWHAZ ZBED11 ZFP36 ZFP36L1 ZFP36L2 ZNF207 ZNF331 ZNF706 ZNHIT1 ZYX

Column: mmc4.xlsx-Sheet6-DEGs_of_the_BA_NAC_group_compared_with_the_Cont_group_of_Mo-like_CD14
Caption: Multimedia component 4
Genes (377): ACTG1 ADISSP ADK ADSS2 AHNAK AKR1A1 ALOX15B ANKRD12 ANKRD44 ANXA1 ANXA2 ANXA5 AP1S2 APPL1 AREG ARHGAP26 ARL4C ARL5B ATP13A3 ATP5F1D ATP5F1E ATP5ME ATP5MJ B4GALT5 BASP1 BATF BCL2A1 BCL3 BHLHE40 BIRC3 BRI3 BTG2 C3AR1 CALHM6 CALR CASP4 CCL20 CCL3 CCL3L1 CCL4 CCL4L2 CCND3 CCNL1 CCR1 CCRL2 CCT3 CD14 CD1D CD300A CD300E CD46 CD55 CD74 CD83 CDC42EP2 CEBPB CEBPD CELF2 CHMP1B CKAP4 CLEC12A CLEC4D CLIC1 COPS9 COTL1 COX17 COXFA4L3 CPEB4 CPM CPVL CREB5 CREM CSF1R CSF3R CST3 CSTA CTDSP1 CTSC CXCL10 CXCL2 CXCL3 CXCR4 CYTIP DAPK1 DDX21 DDX3Y DNAAF1 DNAJB1 DNAJB6 DNAJC4 DSE DUSP1 EAF1 EFHD2 EGR1 EIF1AX EMILIN2 EREG EVL FBP1 FCER1G FCGR1A FCGR3A FGD2 FGL2 FKBP15 FNIP2 FOLR3 FOXN2 FPR1 FTH1 GABARAPL1 GBP1 GBP2 GCA GIMAP4 GIMAP5 GIMAP7 GIMAP8 GK GK5 GLIPR2 GLUL GM2A GNA15 GNB2 GNG10 GOLPH3 GPR183 GPR65 GPSM3 H3-3A H3-3B HBEGF HCAR2 HES1 HIF1A HLA-C HLA-DMA HLA-DPA1 HLA-DPB1 HLA-DQA1 HLA-DQA2 HLA-DRA HLA-DRB1 HMOX1 HP HRH2 HSD17B11 HSP90AB1 HSPA1A HSPA1B HSPA6 HSPA8 HSPD1 HSPE1 ICAM2 IER3 IFIT2 IFITM3 IFNGR1 IL10 IL1A IL1B IL1RAP IL1RN IL23A IQCN IRF2BP2 IRF8 ITGA4 ITM2B ITSN2 JMJD1C JOSD1 JUN JUND KCNE1 KCNJ2 KCTD12 KLF10 KLF2 KRCC1 LDHA LITAF LRG1 LSP1 LUC7L3 LYN MAN2A2 MAP2K1 MAP3K8 MCEMP1 MCTP2 METRNL MGAT1 MIDN MIF MIS18BP1 MPHOSPH6 MPHOSPH8 MS4A7 MT-CO1 MT-ND6 MT1E MT1F MT1X MT2A MTSS1 MX2 MXD1 MYCBP2 N4BP2L2 NAGK NAMPT NAP1L1 NBN NBPF14 NBPF26 NCOA4 NDUFB1 NFE2 NFKBIA NFKBID NFKBIZ NICOL1 NLRP3 NOP10 NOTCH2 NOTCH2NLB NR4A1 NUCLEOLIN NUDT16 ORAI2 OTUD1 PABPC4 PADI4 PAPSS2 PARP4 PCBP1 PCBP2 PCMTD1 PDE4A PDE4D PDK4 PET100 PGD PIM1 PIM3 PKP2 PLAAT3 PLAUR PLEK PLP2 PLSCR1 PMAIP1 PNN POLR1F POU2F2 PPARGC1B PPDPF PPP1R10 PRDM1 PROK2 PSAP PTGS2 RAB1A RAB20 RAB2A RAB8A RABGAP1L RAC1 RAP2C RARA RASA2 RASSF4 RBMS1 RBP7 RCSD1 RESF1 RETN RGCC RGS2 RIPK2 RNF144B ROMO1 RSF1 RUNX1 S100A12 S100A4 S100A6 S100A8 S100A9 SAT2 SBNO2 SDC4 SEC61G SEC62 SEPTIN2 SERPINA1 SERPINB10 SGK1 SH3BP5 SIGLEC10 SIRAL2 SKIL SLAMF7 SLC11A1 SLC25A37 SLC2A3 SLC31A2 SLC66A2 SLC7A5 SMARCD3 SNAI1 SNX1 SNX6 SOX4 SRA1 SRGAP2B SRI SRSF11 SRSF4 SRSF9 STAT1 STAT3 STX11 STXBP2 SYAP1 TAF10 TAGAP TANK TBXAS1 TCF7L2 TFRC THBS1 TMA7 TMEM123 TMEM167A TMEM176A TMEM176B TNF TNFAIP2 TNFAIP3 TNFAIP8 TNFRSF10D TNFSF10 TNRC6B TPGS1 TPM4 TRAF1 TRAF3IP3 TREM1 TRIM25 TRMT6 TSPO TUBA1B TUBB TXNIP TYMP UBAP1 UQCR11 UTRN UTY VCAN VEGFA VPS37B WASF2 YPEL2 ZEB2 ZFAND5 ZFP36 ZFY ZNF331 ZNF706 ZSWIM7 ZYX
